Paper: PMC12049881
Gene lists read by software from the paper's tables and supplementary files (Rummagene). Names were converted to human gene symbols, whatever the organism studied; row order is not kept.

Column: jitc-13-5-s002.docx-3-MUC2
Genes (9): B4GALT5, BAK1, ECT2, ADAM9, APOL6, APOL1, TUBA1C, MAGEC2, MMP1

Column: jitc-13-5-s002.docx-3-BIRC3
Genes (9): C3AR1, CASP1, BTN3A3, BTN3A2, CCL13, C1QC, BUB1, C1QB, BST2

Column: jitc-13-5-s002.docx-3-CCR1
Genes (9): CD74, CD163, CD300A, CD86, CLEC7A, CXCL11, CXCL10, CXCL9, CYBB

Column: jitc-13-5-s002.docx-3-DDX58
Genes (9): DTX3L, EPSTI1, FAR2, FCER1G, DDX60, EIF2AK2, DDX60L, FAM111B, ERAP1

Column: jitc-13-5-s002.docx-3-FCGR2A
Genes (9): IDO1, HLA-F, GBP4, HERC5, FPR3, HLA-DMB, GBP5, HMMR, HAVCR2

Column: jitc-13-5-s002.docx-3-IFI27
Genes (9): IFIH1, IFIT2, IFIT3, IFI44, IFIT5, IFI44L, IFI6, IFIT1, IFI35

Column: jitc-13-5-s002.docx-3-IL2RA
Genes (9): IFITM1, ITGAM, LMNB1, IGSF6, LILRB4, ITGB2, LGALS3BP, IRF1, LAP3

Column: jitc-13-5-s002.docx-3-MNDA
Genes (8): MSR1, NCF2, LYN, NMI, NCEH1, MX2, NFE2L3, MX1

Column: jitc-13-5-s002.docx-3-OAS3
Genes (8): PGD, PSMB9, PARP14, PLSCR1, PLA2G7, PARP9, OAS1, PSMB8

Column: jitc-13-5-s002.docx-3-RNASE2
Genes (8): SAMD9L, SHCBP1, RTP4, SH3KBP1, PTAFR, RSAD2, SAMD9, RNF213

Column: jitc-13-5-s002.docx-3-SNX10
Genes (8): SP110, SLC15A3, TAP2, TLR3, TLR2, TLR1, STAT1, TFEC

Column: jitc-13-5-s002.docx-3-TNFSF13B
Genes (8): ZNFX1, TMEM140, VSIG4, TNFSF10, TRIM21, USP18, OAS2, MMP12
